Paper: PMC13135119 (part 2 of 2)
Gene lists read by software from the paper's tables and supplementary files (Rummagene). Names were converted to human gene symbols, whatever the organism studied; row order is not kept.

Column: CTM2-16-e70673-s001.xlsx-Data22-Unnamed_1
Genes (1784): JAKMIP3, PCSK5, NRXN1, ZBTB20, UBE4B, TSPAN14, TMEM87A, THY1, SYT16, RHBDL2, FOXN3, ACSL3, GRAMD1C, IQCK, PRKCH, GABRB2, NDRG2, TTL, SLC35F1, CBARP, XKR4, NEK6, PHLDB1, KIF26B, STRN3, SMARCA2, TFEB, SNAP25, CCDC85A, CACHD1, USP15, NCBP3, ACTG1, EGR1, TENM3, PLA2G4C, RAB11FIP4, LUC7L3, BCHE, OTUD7A, USP47, KSR1, PTCHD1, APP, MT-ND2, GRIK1, RHBDL3, ENOX1, LIMA1, NIPA1, SLC4A4, SUZ12, PAK3, AMPD3, PLP1, SPRY2, BCAN, ITGAX, CCDC88A, GREB1, ABCG1, KCNJ3, CACNA1D, CNTN3, TRAF3, ASIC2, COTL1, TAFA2, TRPM3, RPS6KC1, PLEKHH1, ATP11A, ABCC4, NUP98, PDE1C, MBP, FAXDC2, TESC, RAB3IP, BCKDHB, BTAF1, NSD1, NR4A2, PNPT1, TANC2, AMD1, ADD3, SESTD1, PLS3, RNF122, KCNIP3, TAB2, MPZL1, ZFYVE28, PAQR8, PPP2R3A, C12orf76, PRMT9, RASGRF2, MAP4, MAL, ZBTB44, RIMS2, SLC39A14, BBX, GRIA2, B4GALNT4, DPYSL3, ARHGAP22, NPAS3, SERPINE2, CSPG5, OFD1, KCNQ3, PDE4D, LRRK1, JAZF1, EPAS1, MCTP1, MAGI2, GNAO1, LPCAT2, ACSS3, RNF43, APLP1, CARNS1, CRISPLD2, CPEB4, DDAH1, LIPA, ZNF638, CDH13, TRIM2, CENPC, LRRK2, GRB10, ZNF365, LSS, TMEM132B, CREB5, C3, MYO1D, SMAP2, ANKRD28, PPP1R21, NKD1, MT-ND1, TUBB2B, IQCJ-SCHIP1, ITPKB, EDIL3, LMO2, MLXIP, DAAM1, KLHL13, NR2C2, DGKG, UNC5C, VAV3, PLCL1, KDM6A, RYR2, FOXN2, SYK, ZDHHC20, NPC1, BMP2K, CCDC14, ADD1, DNER, SNED1, ZSWIM6, KCNT2, NT5C2, TJAP1, SUSD6, GPD2, SLC22A23, DOCK3, JARID2, HIF3A, YAP1, UBE2E2, PLPP3, RAPGEF4, NXN, PRKG1, IL18, CNTN2, KCNH8, WNT2B, DLG2, KCNN3, SLC44A5, NCOA7, KCNMB2, RHOBTB1, RNF220, GALR1, DAAM2, ZDHHC9, PTPRK, MIPEP, ENAH, MT-ND3, PWWP2A, MCF2L2, HTRA1, ADAMTS18, SGCD, CNTN1, AGBL4, GRIN2B, MACROD2, DIP2C, ZNF710, TAOK3, SLC2A13, RBM47, CSMD2, SNX6, RICTOR, SKI, EFEMP1, FHIT, LTN1, NEK3, GPC5, STK32B, WWTR1, CMIP, DHRS3, MASP1, HIF1A, RORA, GPM6A, EML1, CDH18, GRID1, STAMBPL1, PTPRM, DIP2B, SPATA13, RGS12, NALCN, ANKIB1, PHLPP1, IFT80, ASPNAT, DYNC1I1, TNIK, APBB1, DOCK2, PDE3A, WDFY4, IGSF9B, CNTNAP5, SSBP2, TTLL11, KCNQ5, RAB31, DST, TOGARAM1, ELL2, FAT3, CHST9, TENM4, LAMA4, TXLNG, MAP3K3, LHFPL2, IRAG1, CRK, ASPH, ITM2B, KAT2B, RAB27B, MID1, FARP1, SPOCK3, CLIC4, PTPRO, SMAD9, RNF19A, ZNF652, LSAMP, MEF2C, HMGCS1, ADAM12, PLD5, KDM4C, TMEM165, CD99, LGR6, WIF1, STK24, LDB2, CDH4, HSD17B7, ARID4B, ID4, LHFPL6, MT2A, TMTC1, DPY19L2, MFSD12, TPCN1, WASF2, DSCAM, MYO1E, REPS1, FAM149A, CAST, SERPINB9, RYR1, TEK, GNAQ, PTBP2, DLGAP1, ROBO1, ZNF708, SOX6, LRRFIP2, KIF13A, NUP42, VSTM2B, ERBB3, SCARB2, SPATA6, BACE1, LINC02798, RGS10, PRRX1, DIAPH2, RABGEF1, MOB3B, MED13L, MT1E, TMT1A, PRR5L, SHANK2, FRAS1, VPS35L, AEBP1, KCNC2, SEMA5B, ARID5B, ARHGAP21, FAM53B, PTPRE, COL23A1, TRAPPC10, PLEKHO1, CADPS, GPR158, KLF12, SVEP1, CAPN3, LENG8, GABRB3, CDK6, PDE1A, ACTN2, EFHD1, FAM171B, LAMP2, COL20A1, MACROH2A1, ARHGEF3, STON2, ACSBG1, SDC2, TMEFF1, ADAMTS6, STARD13, NTNG1, CACNB2, BAG3, DCAF6, NFIA, ADAP2, TIMP2, CX3CR1, DLGAP2, HNRNPH3, TMOD1, KREMEN1, SLC4A8, OSBPL9, WRNIP1, ZNF331, WASF3, PLEKHA1, GINS3, CA10, HS6ST3, TBC1D16, ATP1B2, CSMD3, S100B, OPHN1, KCND2, PTPRZ1, LRP6, SFSWAP, UAP1, CPOX, ANO4, CEP170, IRAK2, SCD5, PCSK6, CNTN5, ARPP21, SPTLC2, GABRG3, MAPK4, KRIT1, DGKI, USP9Y, CALN1, VRK2, BLTP1, NEO1, FAM177A1, ABCA8, ARIH1, NAPEPLD, TBC1D12, TRA2A, LTBP1, ADCY8, CLU, ABCD2, SEC14L5, DENND5A, EYA1, MT1X, FRYL, HUWE1, SCG3, SATB2, SLC7A2, CARMIL1, RCBTB1, LRRC7, LRRC8A, COLGALT2, GRID2, TRPS1, SAMD12, GRIK4, MIS18BP1, PLD1, PRDM16, SHC2, FMNL2, SH3RF3, PRKCB, SRGAP2, TIAM1, PON2, SERINC5, GUK1, PLEKHG3, DMD, ANKRD44, CKB, IQGAP1, COBL, FNIP2, KLHL21, LRRC8B, RHOBTB3, LGR4, P2RY12, UBE2K, NAMPT, MAG, NLK, TSPAN5, UTY, ERBIN, FAM124A, NCAM2, RNF13, TNK2, SORBS1, STK33, TRIM59, KIF13B, ZC3H12C, TMEM144, TMEM164, SAMD4B, GPSM2, GRIA3, KIAA1958, CHD1, CRACD, WDR49, IER2, ARHGEF28, IFI16, INPP5D, CUEDC1, ARHGAP1, MKLN1, PFKFB2, HIP1R, PHF3, ATP11B, TMEM63A, RUFY2, PSEN1, MAML2, NECAB1, PPFIA1, SH3PXD2B, LRIG1, ATF6, FAM184A, EPN2, SMURF2, OTUD7B, MACF1, SPARCL1, STRN, ZNF536, TMEFF2, SCN2A, MMP16, ARHGEF12, RERE, HSP90B1, STK39, DMXL1, ELAVL3, CMYA5, SLC16A7, PRKAG2, ESYT2, DTNA, USP32, PPM1H, PCTP, GEM, SIK2, CDC42BPA, CHKA, GATM, SLC25A18, CXCL14, ZC3H13, DLG1, GALK2, MRTFA, BCAS1, GAN, KNOP1, DKK3, ATG4C, ABHD6, RGCC, YBX3, SGCZ, CNDP1, GPC6, TMC7, CRTC3, RALGAPA2, CCND3, NAV1, SLF2, DISC1, PER2, CHSY3, CYLD, GRIK2, AGT, TMTC2, SNX1, PLCE1, PLEKHA5, DSCAML1, DCLK1, EMP1, SEL1L3, CTNNA2, AP1S2, WHRN, EVA1C, ELAPOR2, KIRREL3, PHYHD1, XYLT1, DECR1, AADAT, RGS9, EBF4, MRC1, ST18, ARHGEF4, RHPN1, NDRG1, GRIK3, GAD1, CALD1, SGK1, GAB1, CACNG8, SEC14L1, PLCB4, HNRNPDL, HAPLN2, CERCAM, GNG7, NR4A3, SH3GLB2, TYRO3, ANO6, RCAN2, REPS2, ANGPT1, MCC, LAPTM5, FOXG1, SYNDIG1, CPD, KLHL4, VWC2, LRRN1, GALNT13, GJB6, CYRIB, PTN, KLHL7, IL1RAP, BNC2, FBXO7, PLPP1, DYNC1I2, DNM2, AKAP13, TF, ACOT7, NXPH1, PIK3C2B, ABLIM3, NPL, BMPR2, CTTNBP2, FA2H, DNAJC2, MT-CO2, RTN1, LRRC8D, SYT1, INPP1, ETV1, AGTPBP1, KLHL1, FMNL3, CNTNAP4, APBB2, SHISA9, ATP1A2, PTEN, RAPGEF6, MAP3K1, GLCE, TOX, RGS20, SEMA3B, UST, SSH2, LHFPL3, RFFL, FGFR2, GLUD1, STX4, HYCC1, PTK2, SNTB1, LDB3, DENND3, MYBPC1, RHBDF2, CCP110, TMED8, MICALL2, ADSS2, BMPR1B, NLRP1, MFHAS1, DHX15, SNTG1, PDGFRA, KCNIP4, ZNF704, PLLP, UBE2R2, GRK3, PIK3R5, CDH20, UBAP1, PDZRN3, KIF5C, LRCH1, ST6GAL1, HBS1L, LIMD1, ABTB2, GADD45B, ANKS1B, DOCK10, ID2, RAPGEF5, RNASET2, AMZ1, FEZ2, CAMK1D, MAPKAP1, ADARB2, DAB1, VCAN, PER3, ATP13A3, ARRB1, RDX, FGD4, NFIB, ATL2, KCNIP1, PPM1B, RIN3, TRAF4, SYAP1, LARP6, PFKFB3, SLC44A1, SLC14A1, MCF2L, IBTK, DPYSL2, CIT, NDFIP2, DOCK5, NFASC, HSDL2, SPECC1, ADIPOR2, HIPK2, RNF144A, TRIM14, NT5DC1, DCC, NAV2, BICD1, ARGLU1, FAM13B, GREB1L, TECPR2, TENT2, ADCY2, FLRT2, RBPJ, KDM6B, SERPINI2, LRRC3B, FGF13, ARAP2, GJA1, FCHSD2, SLC11A2, MAP2K4, CSF3R, LANCL1, TULP4, SUSD1, EEF2K, TBC1D1, MAP2K3, ABCA2, APBB1IP, SOX9, BMERB1, TMEM131, BCL2, PRUNE2, MT-CO1, MYO1F, LMAN2, PIEZO2, PDE8A, ARFGEF3, SCN3A, STXBP3, ANK3, PIP4K2A, PNPLA7, NKX2-2, SLCO2B1, ALCAM, RETREG1, PCLO, ARHGEF10L, GALNT8, GNG12, TCF7L2, TNR, ATP1A1, PHKA1, ETNPPL, PKIA, SLC39A11, ELOVL5, MT-ND4, GSE1, ABCA1, DGKD, SMARCA5, MDM4, MMD2, MAP4K4, PLEKHG1, FGF1, LRP1B, PLSCR4, OPCML, SMC5, MIDEAS, ZNF385D, MTCH1, STK32A, DPF3, MAP3K14, ZNF516, CTH, ZNF10, GAB2, TSNARE1, SLCO3A1, TMEM108, DNAJB2, DLC1, TULP3, TBXAS1, FNIP1, SF3B1, DENND2B, NMNAT2, PEAK1, GNPTAB, COL9A1, MSR1, SNX29, FGFR3, PTPN9, PTPRG, MAP2, MRAS, LDLRAD4, OLFM2, SEC61A2, ITM2C, HECW1, FLI1, MAOB, NLGN1, TANC1, SLAIN1, GPR37, C10orf90, PARD3, COL9A2, NELL2, GNG2, ADAMTSL2, CEP97, ZFPM2, MAP1B, ALK, MAP4K5, CNN3, PRKACB, LCNL1, TTLL7, ANOS1, PPP1R12B, NCKAP1L, SNX22, SLC12A2, ENOSF1, AGFG1, NTRK2, C9orf72, TPP2, LHFPL4, PDE7B, RTN4, RTTN, LRFN5, VPS37B, MIDN, GRIA1, TGFBR3, MOG, ATG13, ATP8B4, PRKCA, RAB30, STK4, NEBL, NRXN3, EGFR, NFATC2, HCN1, MAN1A1, NCKAP5, PHC2, GLCCI1, CTDSPL, FGGY, RIN2, ZNF189, RAB40B, RIF1, KLHL2, STOX2, CD22, TFRC, ADAM28, SCN1A, MGST1, NFX1, L3MBTL4, SEZ6L, ARHGAP5, TMBIM6, ATRNL1, GALNT17, SLC27A1, RASA3, KMT2E, CHST3, ABHD2, MALRD1, GABBR2, SHROOM3, MYT1, ITGB4, SLC6A11, SPRED1, FANCL, MTMR7, ACTN1, CC2D2B, WASHC5, PIK3C2A, PALM2AKAP2, MTSS2, ANLN, MYO16, TTYH1, SEMA5A, SUSD5, OXSR1, AKIRIN1, FOS, PTPRC, APOD, SDK1, MTMR2, MTMR10, NOS1AP, FTH1, SLC35D4, NHLRC3, NHS, MSI2, ADAM10, MT-CO3, CNTN4, LPP, INSIG1, PTPRJ, FAT1, KCTD8, ZNF804A, TSGA10, MYO5A, MAN2A1, ST3GAL6, TGFBR2, NRXN2, SOD2, EEPD1, UBE2D3, NUP214, PXK, USH1C, ACACB, SLC22A15, FERMT1, SOX5, SCN9A, TMEM235, ROBO2, SLC4A7, LRRC4C, TARS3, STARD9, PLXNB1, NKAIN2, PCBP4, ENTPD1, GALNT10, MITF, ZHX2, SLC9A9, RORB, HS3ST5, CST3, MON2, C1GALT1, CACNA1E, DOCK9, SLC5A11, GLI3, ZNF451, USP36, WSCD1, QKI, AQP4, DLGAP4, SLC15A2, GABRA3, PDCD7, ATCAY, AOPEP, HPSE2, TACC2, PLCL2, CDH8, GRM7, ZFHX4, ITSN2, RALYL, DOCK4, KHDRBS2, NCOR2, ADCY5, FGFR1, PDGFC, CD44, WDR20, SNX30, ANGPTL4, HSPD1, ARHGAP15, ANKRD11, MAPRE2, SLC44A3, SFMBT2, ZNF565, ABHD17B, RAB10, DIO2, CACNG2, CDC42EP4, PXYLP1, ARMH1, ANKH, KCTD16, CNOT2, IRAK3, PID1, FGD2, PKP4, DPYD, TMEM178B, PPFIBP1, MB21D2, FGF12, ROR1, DEPTOR, PREX2, RPS6KA5, PIGA, FADS2, SRPK2, IGSF21, CEP85L, NLGN4X, SHROOM4, RPL13, PLAAT3, ADAMTS17, CHD7, FAM110B, KSR2, CLMN, PAG1, QTMAN, MSMO1, ARHGEF17, CACNA1A, CREM, ELF2, CHSY1, PELI1, AGO2, AASS, LAMA1, SELENBP1, ATXN1, KLHL5, RASL12, DGKH, AGPAT4, FOXO1, AGAP1, ATP9A, GATAD2B, SYT11, LMTK1, MTSS1, SDS, TMEM132D, PSPC1, LRRC8C, SYNJ2, PRDM11, GRIA4, CAPZB, LY86, DENND6A, LPAR1, KHDRBS3, TENM1, PITPNC1, GSN, FRY, ZEB2, GRIN2A, KIAA1217, PAMR1, STK17B, MDGA2, UGT8, DPP6, SKAP2, MLH3, EEIG1, MAPK10, RANBP3L, SLC35D2, PAK1, IPCEF1, SEMA4D, FBXL7, HS3ST3A1, DOK6, POC1B, FDFT1, CTSB, TIAL1, SPP1, CLASRP, GPR37L1, MEIS2, PAPLN, SORT1, DAGLB, FRMD4A, PALS1, PTAR1, ACSS1, POLR2F, ME1, SEPTIN7, PDCD6IP, DISP3, FOXP2, PEX5L, UBN1, PKD2, AKAP10, ERBB4, SUSD4, MAGI3, RBFOX1, NELL1, PLPPR5, PIK3CB, ANKRD36C, TPST1, STX7, RASGEF1B, EPB41, LRRTM4, IKZF1, PLAAT1, GPCPD1, CHST11, KIF2A, SRGAP2B, BRSK1, SEMA6D, CLIP2, SECISBP2L, FRMPD4, ANAPC5, PRRG1, STXBP5L, CCNY, DYNLL1, PICALM, ARHGAP24, RTKN, CYFIP1, CSGALNACT1, LINGO2, GRM3, PFKP, SLC16A10, SIPA1L2, TCF12, SPSB1, PRNP, RANBP2, PPP1R16B, AFMID, FAR1, NLGN4Y, ATP10B, LDLR, RAP1GDS1, SEMA3A, OPALIN, RAP1GAP, NRG1, SNRNP70, PSMA1, SLC25A33, HHIP, KAZN, PTPN11, TGFB1, WNK2, NINJ2, IL13RA1, UVRAG, AKAP6, CACNA1B, MEGF11, SLC38A1, TBC1D22A, NFIL3, DAPK2, CORO1C, SLC16A9, RGS6, EMC2, DCLK2, ZKSCAN1, ARHGAP31, ARHGEF2, EFCAB11, ZFYVE16, CDC14B, NCALD, ZNF98, SLC8A3, MAN1C1, CAMK2G, CACNA2D1, RGS7, PHACTR1, EPM2A, FOSL2, NOVA1, PACS2, SLCO1C1, ITGA8, PPP4R2, ANK2, ZCCHC24, MICAL3, PLEKHA2, TIA1, YPEL2, NCOA1, CTNNA3, CFAP47, AHI1, FUT8, DNAJB1, GHR, NBAS, SGSM1, APOE, PRICKLE1, ATP13A4, NFAT5, ACAP2, PDGFRB, SCG2, PCDH11Y, ABI1, SLC38A9, CACNA1C, CSF1R, TMEM163, SH3D19, A2M, OAF, DNAH7, YWHAQ, FAM168A, ABR, ACTB, GAS7, RAP1A, ZNF146, PHF21B, COL11A1, EPHA6, PLAGL1, PRKCQ, HLA-E, MEF2A, CLDN11, NHSL1, LYN, TNC, BMPR1A, SH3GL2, SGMS1, SH3KBP1, PTPDC1, PCDH17, RAC1, MOBP, SOCS6, TMSB4X, TPD52, AFAP1L2, LMNA, AKAP7, MEGF9, DOCK8, SLC8A1, MYO18A, CPM, AP1G1, COL21A1, KLHDC1, EPS15, FBN1, INPP4B, TRAK1, SORCS1, NR4A1, DPYSL5, JAK1, RYBP, USP48, FIGN, CPEB1, PPP2R2A, ZDHHC17, PLPPR1, CLYBL, PRR5, SHC3, KCNH1, ADRA1A, GNA14, KIAA1755, ATP2C2, SAMD4A, DIPK1A, SULF2, GRM5, SYN2, PTMA, CDH1, AHNAK, AOAH, DCP2, STAT3, RHOB, SIK3, ENOX2, LPGAT1, CACNA2D3, IFNGR1, PLEKHH2, ARHGAP10, SAMSN1, C1orf21, TNS3, TMEM131L, BTBD3, PRKCE, QDPR, CPED1, FRMD4B, ADGRB1, ECE1, TMEM260, WNK1, MBNL2, HIP1, RNF130, PHYHIPL, DNAJC6, SRCIN1, SYN3, HECW2, SPG11, COL5A3, ASPA, BIN1, ATP1B1, NTN1, ATP1B3, F3, GPRC5B, SESN3, MKNK1, TSHZ3, STOX1, VMP1, ATP8A1, ATXN2, PTGDS, FEZ1, PDZD2, TRIO, USP24, RAB3C, AK5, SORCS3, NCK2, PCDH9, SLC25A37, PAXBP1, NXPE3, EXOC6B, ENPP2, DISP1, CTXND1, FAM13C, CA8, VPS13A, ADAMTS9, TJP1, SEPTIN11, TPD52L1, PDE4B, SLCO1A2, PCDH15, SLC25A13, PLCB1, RGS16, ARHGAP12, CLIP1, OSBPL1A, EVI5L, CNP, FRMD5, NFIX, NBEA, SYNE1, HS3ST4, RGS7BP, CPNE8, ADGRL2, CNKSR3, GRIP1, MT-CYB, SEMA6A, LCOR, MFAP3L, PPFIBP2, RHPN2, FAM78B, RIT2, CERS6, CNTNAP2, JAM3, MPPED2, ACAP3, SYT9, RNF182, KANK1, CIRBP, COPA, TLE4, LRP4, PLPP4, TAFA1, TLE1, CLDND1, PNISR, GLUL, ETV6, ERC2, LGALS3, PTCH1, TSHZ2, POFUT3, ARRDC3, NR3C2, EPB41L3, LIMCH1, CAMTA1, DICER1, LRRTM3, RANBP17, CDC42SE2, DIXDC1, ZNF644, RBMS3, PPFIA2, GSG1L, MANBA, TMEM156, EPHB1, MYO9B, SLC7A11, ATP6V0E2, TMEM123, CEP95, MERTK, FNDC3B, GNA12, GLDN, FGF14, ST6GALNAC5, ARHGAP26, RASSF8, GNAI1, DMGDH, NOS1, WDR44, TP53TG5, AFF3, VASH1, DOCK1, ACER3, PALD1, LRMDA, DGKB, EMID1, MT-ATP6, SASH1, CCDC146, MATN2, NCAN, TMEM135, ZDHHC14, ATP8A2, FXYD6, MVB12B, ABCA5, MEIKIN, SLC35F3, GABRG1, CLASP2, RUNX1, UCHL1, ATL1, CLEC16A, NUMA1, ITGA2, PPP2R3B, ZNF821, PCMTD1, CASK, WSB1, ELMO1, PRPSAP1, SH3PXD2A, MAML3, KCNH7, ITPKC, BICC1, CACNG4, ASAP2, TUBA1A, HNRNPM, NAALAD2, SEPTIN4, LHX2, CPEB3, ANTXR1, LRP2, FDPS, ANKRD36B, SMOC1, AFAP1, TJP2, MICOS10, ADAMTS19, SLC4A10, SLC25A48, SUGCT, ITSN1, STK40, SH2B3, FARP2, CDK18, MYT1L, RAPGEF1, NDE1, ZNRF3, SRSF5, ADGRV1, LAMA2, USP31, ESRRG, PLXDC2, PRMT2, MTHFD1L, DGKZ, SP100, CABLES1, PDZRN4, OLIG1, COL18A1, SLC1A2, KIF6, PPP2R2B, CA2, DPP10, RND1, P2RX7, MYRF, CDK19, CALCRL, ZNF91, MT3, TMTC4, MEGF10, CSF2RA, DDX27, MGAT5, ANAPC4, PTP4A2, CELF5, KBTBD12, SH3TC1, ITCH, BACH2, DNAH14, NEGR1, PLEC, ZFP36, PARD3B, TPK1, CHRM3, OXR1, CPEB2, MAPT, COL4A5, CDK17, R3HDM1, RERG, EML2, ANKRD6, GALNT18, SLC1A3, SORL1, DUSP16, SFXN5, FYN, ZNF385B, PSME4, KCNMB4, LUZP2, MTUS1, SACS, DNM3, DCUN1D1, KLHL32, CDK5RAP2, CADM1, PUM1, AHCYL2, ZNF462, PCDH11X, ARL15, CCNL1, SLC2A5, CCSER1, ENTREP1, SOX4, USP4, CDH19, GFAP, ACTN4, SHTN1, NAA25, RASGEF1C, SLC1A1, SLC35A3, SEPTIN9, NAALADL2, USP54, CXADR, DAPK1, FOLH1, PTPRD, DIP2A, ZFHX3, TSPAN7, PDLIM5, FAM107B, SRGAP2C, SPRY4, SHISA6, ST6GALNAC3, CLVS1, ALDH1L1, RNF175, TRPC4AP, MEIS1, TMEM132C, PDE3B, PLA2G4A, PXDN, GABRA2, SLC24A2, SDC3, MGAT4A, CDH12, SH3GL3, CPSF6, MLLT3, SPOCK1, CLASP1, MAP7, DCHS2, ANKRD36, MTUS2, GLIS3, TBC1D5, GALNTL6, AKAP12, TESK2, SRRM1, ATM, SH3RF1, ARIH2, HDAC9, CYTH1, CSMD1, FMN1, HSP90AA1, SLC24A4, PTPRT, ARHGAP23, CDH9, SH3TC2, CPE, IL1RAPL1, UGDH, RALGAPA1, HES4, TTYH2, RASGRP3, EVI5, KLHL3, NKAIN3, WIPF1, SDC4, FKBP5, FYB1, TPCN2, RFX4
